Gene lists read by software from the paper's tables and supplementary files (Rummagene). Names were converted to human gene symbols, whatever the organism studied; row order is not kept.

Genes (18): ATR CD274 CREBBP EPHA1 ERBB2 FBXW7 GNAS KIT KRAS LRP1B MET NFASC NFE2L2 PIK3CA PTEN TERT THOP1 TP53
Column: i2590-017X-6-1-10.nxml--Unnamed_0
Caption: alterations included PIK3CA (46.5%), PD-L1 positive (46.2%, by IHC), EPH (30.0%), and CREBBP (23.1%; **Table 2**)  Molecular alterations identified by next-generation sequencing in patients with cervical cancer participating in phase I clinical trialsPIK3CAPD-L1EPHCREBBPNFFANCARIDFGF, FGFRNFE2L2TERTBIRCATRKRASGNASNOTCHTSCLRP1BFBXW7ERBB2Microsatellite instability, highAktKITMETMMR deficientTP53PTENTOP

Paper: PMC9888522
